Paper: PMC8122435
Gene lists read by software from the paper's tables and supplementary files (Rummagene). Names were converted to human gene symbols, whatever the organism studied; row order is not kept.

Column: ijms-22-04365.nxml--Unnamed_0
Caption: The 15 lncRNA-PCG pairs that were annotated in these biological pathways are given in **Table 2**  Replicated cis correlating lncRNA-PCG pairs are annotated in biological processes relevant for SSc. PCG, protein coding gene; lncRNA, long non-coding RNA; BM, base mean expression level; R, Spearman’s rank correlation coefficient; p, p-valueGO-TermType I interferon response (GO:0071357, GO:0060337, GO:0034340)OAS1IRF2CACTINIFITM3IFI6MX1PAM16Negative regulation of apoptotic signaling pathway (GO:2001234)BIRC6THBS1SGMS1CCAR2AATFTNAIP3
Genes (12): PAM16, IRF2, CCAR2, MX1, THBS1, CACTIN, IFI6, BIRC6, AATF, SGMS1, OAS1, IFITM3
